Paper: PMC12624105
Gene lists read by software from the paper's tables and supplementary files (Rummagene). Names were converted to human gene symbols, whatever the organism studied; row order is not kept.

Column: 41598_2025_24085_MOESM1_ESM.pdf-25-Code
Genes (7): C7, C6, C12orf57, C4A, C2, C3, C9
